Gene lists read by software from the paper's tables and supplementary files (Rummagene). Names were converted to human gene symbols, whatever the organism studied; row order is not kept.

Genes (205): ACTC1, ADSS2, AGTRAP, AKR7A3, AKT3, ANKRD13A, ANXA13, AP2A2, APEH, APTX, ASAP2, BAAT, BEND7, BIN1, BIRC2, BMP4, BRCC3, BTG2, C4BPB, CA8, CACNA1S, CCDC6, CD101, CD82, CDC42SE2, CDKL1, CES1, CHFR, CLEC5A, CNKSR2, CPAMD8, CSNK1G2, CTDP1, CTRB1, DCLRE1A, DDIT3, DDX4, DEDD2, DHCR24, DKK3, DUSP26, DYNLT1, ECSIT, EEF1D, EPB42, ERC1, ERMAP, EXT1, FA2H, FARP2, FASTKD4, FBL, FCHSD2, FKBP10, FLAD1, FLNA, FOXL2, FZD3, GADD45B, GBE1, GGA3, GJB3, GMCL1, GMFG, GPD2, GRM3, GRP, GTF2B, GYG1, HDHD2, HNRNPR, HOMER1, HPCA, HPGDS, HSPB8, IFFO1, IGFBP3, IPO7, ITGB2, IWS1, JUNB, KCND1, KCNG2, KCTD15, KCTD3, KHDRBS3, KIF1B, KIR2DS2, KIR3DL2, KLF1, KLHL17, KPNA5, KPTN, LAMA2, LDB1, LMNA, LRCH4, MCC, MCM5, MECOM, MECP2, MED15, MEP1B, MLLT10, MPP2, MSX1, MUC2, MYH4, NCF2, NDEL1, NEURL4, NGFR, NHEJ1, NME2, NPTXR, NRSN1, NRSN2, NTNG2, PCLO, PDCD6IP, PDE4D, PDYN, PDZK1IP1, PEBP1, PHB1, PHYHIP, PIGA, PIGR, PIK3CA, PIM1, PMCH, PNMA1, PPARGC1A, PPBP, PRCP, PRKCH, PRKD3, PRNP, PROC, PRPF3, PRSS2, PRUNE1, PTGDR, PTH2R, PTMS, PTP4A3, RAPGEF2, RBBP7, RBL1, RECQL, RFC5, RHEBL1, RINT1, RNF2, ROCK2, RPS11, RPS8, RSRC1, RUFY1, S100Z, SEC13, SEC23A, SERTAD2, SH2D1B, SHANK2, SHOX, SIGLEC10, SIL1, SIX3, SLA2, SLC22A1, SLC26A3, SLC27A5, SNRNP200, SORT1, SPAG7, SPEN, SPTBN1, SREBF2, STBD1, TAF13, TESC, THOC1, TIAL1, TIMM23, TNFRSF10C, TRAP1, TRIM37, TRIM39, TRPT1, TSSK3, TUBB3, UBA1, UBA52, UHRF2, ULK1, USP6NL, VTI1B, WASHC3, WDTC1, WEE1, WFDC2, ZC3H7A, ZNF263, ZNF592
Column: 12859_2017_1969_MOESM2_ESM.xls-Sheet1-Unnamed_26
Caption: Table 3. The precision, recall and F-measure of CPL algorithm based on RGFSN are 0.3**2**  PredictedComplex.xls is the prediction results of CPL algorithm based on RGFSN. (XLS 622 kb)

Genes (178): ACO2, ADAM12, ADAM17, AIRE, AJAP1, ANAPC1, ASB9, ATF5, ATP5F1A, BAZ1A, BRWD1, C6orf62, C7orf25, C8B, CACNA1D, CCDC137, CCNF, CD55, CDKL1, CEACAM1, CELA1, CES1, CFD, CIAO1, CKAP4, CLEC1B, CLEC5A, CLIC3, COMMD7, CP, CSN1S1, CTSC, CTSE, CTSS, DAZ1, DBN1, DHX29, DNM2, DOK5, DRC9, DRD5, EFNB1, ELMO1, EML3, ENTPD1, EPHA3, EPHA8, EVC2, EXT1, FCGRT, FLOT2, FNBP4, FOXA1, FOXP2, GDF9, GH2, GIGYF2, GMEB2, GPI, GRAP2, GRHPR, GRP, GTPBP1, GYG1, HCFC2, HDAC5, HLA-A, HNF4G, HNRNPR, HOPX, HOXD4, HSPB3, HSPB8, HTR2C, HTR6, HTT, IFT80, IL25, IP6K2, ISG20L2, KCNG2, KLHDC2, KRT15, LIN37, LIPC, LMBR1L, LRCH4, MAPK12, MAPK4, MBD1, MCM3, MCOLN1, MDH2, MNT, MOCS2, MT2A, MTF1, MYH1, MYT1, NDC80, NFE2L2, NME2, NOL3, NPPA, NRF1, NRK, NUMBL, NUP107, PDCD10, PHB2, PHLDB2, PIM2, PJA2, PLA2G2A, PNOC, POLD2, PRF1, PRPF6, PSEN1, PSMC3, PSMD10, PTCD3, PTPN18, RAB33B, RAD52, RBL1, RDH5, ROM1, RPP40, S100P, SERP1, SERPINH1, SERTAD2, SESN2, SGSM3, SIRT3, SKIC8, SLC22A1, SMAD3, SMAD5, SMYD3, SNX13, SOCS1, SPAG1, SPAG8, SPEN, SRPK3, SRPRB, SSR3, SVEP1, TAF12, TANK, TBL1XR1, TESK2, TGIF1, THEM4, THOC5, TIFA, TNFSF13B, TNNI1, TOMM34, TPH1, TRAP1, TRAT1, TXNL4B, TXNRD2, UBA2, UBE2N, USF1, USP20, USP45, VPS18, VSX2, XCL1, ZBED1, ZBTB22, ZNF334, ZNF382
Column: 12859_2017_1969_MOESM2_ESM.xls-Sheet1-Unnamed_27
Caption: Table 3. The precision, recall and F-measure of CPL algorithm based on RGFSN are 0.3**2**  PredictedComplex.xls is the prediction results of CPL algorithm based on RGFSN. (XLS 622 kb)

Genes (174): ADAM15, ADAMTS1, ADAMTS4, ADRB1, AK2, ALCAM, ALDH7A1, ARC, ARFIP2, ARID5A, ATF4, ATP5F1C, BAALC, BMPR1A, BNC2, BRME1, C8orf48, CA4, CA8, CACNG3, CARHSP1, CARM1, CASKIN1, CCAR1, CD209, CDC20, CDC42EP3, CDKN1C, CENPF, COMMD1, CPE, CTDP1, CYP11A1, DDX54, DHPS, DNASE1, DOC2B, DPYSL4, EAPP, EPB41L3, ESYT2, FMNL2, FOXJ3, FXYD7, G3BP1, GPR37, GRAP2, GRK6, GRM6, GTF3C4, H3C1, HDAC4, HDAC7, HERC6, HOXB8, HSD17B10, HSPB9, ID3, IFNAR2, IGBP1, IGF2R, IK, IL2, IL2RA, INHBC, INPP4A, KIAA1191, KIF1C, KIR3DL2, KLF13, KPNA1, KPNA3, LHB, LIMK2, LOX, LRPPRC, MAD2L1, MAGEE1, MAP1A, MED15, MFAP4, MICAL2, MID1IP1, MPP2, MRI1, MSTN, MT-CO2, MTOR, MXD1, NCOA1, NDEL1, NFAM1, NFE2L3, NKTR, NLGN4X, NOC4L, NOS1AP, NOTCH1, NTN1, OLR1, OSBP2, OTX2, PDE5A, PEBP1, PHYHIPL, PJA2, PKIA, PLA2G7, PLK4, POGZ, POLD4, POLR3C, PPM1E, PPP1CB, PRKACA, PTPRR, QRICH1, RAB35, RAD23A, RASSF2, RBAK, RBL1, RETN, RGS9BP, RIC8B, RINT1, RIPK3, RNF40, RPS25, RPS6KA6, RRAGB, SCN4B, SEC23A, SFTPA2, SGK2, SGK3, SIGLEC14, SKIC8, SLBP, SLC25A38, SLC26A3, SMAD7, SMARCA4, SMURF2, SNAPC1, SNTG1, SOD2, SPAG1, SPATC1, SREBF2, TJP2, TMSB10, TNNT1, TPBG, TPST1, TRAF3IP2, TRAPPC2, TROAP, TRPS1, TTF2, TXNDC9, TXNL4A, UBA52, UCN3, UPF3B, UXT, VAMP2, VEGFC, WDR83, YIF1A, ZMIZ2, ZNF334, ZNF384, ZNF7
Column: 12859_2017_1969_MOESM2_ESM.xls-Sheet1-Unnamed_28
Caption: Table 3. The precision, recall and F-measure of CPL algorithm based on RGFSN are 0.3**2**  PredictedComplex.xls is the prediction results of CPL algorithm based on RGFSN. (XLS 622 kb)

Genes (163): ACTN4, ADAM12, AMY1A, ANAPC7, APPL2, BBLN, BEND7, BLM, BMPR1A, BTG2, CCDC92, CCL14, CDHR2, CEL, CENPF, CHFR, CHMP1B, CHN1, CLEC11A, CLIC3, COL4A6, COMMD10, COQ9, CPNE7, CPSF4, CSN2, CSNK1G3, DCAF8, DCTN1, DDC, DEFA3, DGKZ, DLGAP3, DOK3, DUSP26, EIF2AK3, EIF4H, EXOC8, FASTKD5, FBL, FDXR, FKBP10, FZR1, GABRG3, GABRR1, GCC1, GPRC5C, GRHPR, GRP, GSTP1, GTF2H4, GUSB, HMG20A, HNRNPA1, HTR6, IFFO1, IGFBP2, IL21, INVS, IPO5, ISG20L2, KIF1A, KLK4, LAMC1, LRP1, LYPLA1, MAP3K13, MCC, MFN2, MXD4, NCDN, NDUFB1, NEK6, NGFR, NLGN4X, NOSIP, NOTCH4, NRXN3, OC90, OXSR1, PARK7, PCLO, PCM1, PFKM, PHGDH, PHKA1, PIR, PNOC, PRDM4, PRKAB1, PRLR, PSMB4, PTHLH, PTPRR, RAB31, RAB35, RALBP1, RBMS1, RECK, RECQL, RFC1, RNF139, RNF4, RNF5, RPL23A, RPS11, RPS15, RPS19, RPS6KA5, RSRC1, SCEL, SDC1, SECTM1, SEMA4B, SEMA4C, SERP2, SHOX, SIGLEC14, SLC25A6, SLC26A3, SLC29A1, SMC1A, SMS, SNRNP200, SOCS7, SPAG5, SREBF2, SRGAP3, SSBP3, STK24, TBR1, TBX19, TFB1M, TGFBR3, TMEM132A, TOX4, TRAP1, TRAPPC2, TSGA10, TTPAL, TUBG1, TXN, UBE4A, UPF3B, UPP1, USP20, VGLL4, VSIR, XIRP1, YJU2B, YME1L1, YTHDC1, ZBED5, ZBTB43, ZC3H11A, ZFP64, ZNF136, ZNF274, ZNF398, ZNF484, ZNF8, ZP3, ZSWIM2
Column: 12859_2017_1969_MOESM2_ESM.xls-Sheet1-Unnamed_29
Caption: Table 3. The precision, recall and F-measure of CPL algorithm based on RGFSN are 0.3**2**  PredictedComplex.xls is the prediction results of CPL algorithm based on RGFSN. (XLS 622 kb)

Genes (160): ACAA2, ADH5, ALK, ALMS1, ANTXR1, AP4M1, APIP, ARF4, ARPC5L, ATG4B, AVEN, BPY2, BRME1, BTG2, C1RL, C1orf216, C8G, CAMK1, CCDC33, CCND3, CDK11B, CENPK, CGN, CHEK1, CHRDL2, COG5, COMMD1, CPSF1, CSF1, CSN1S1, DCTN1, DDIT3, DEFA5, DNAJB4, DNPEP, DOC2A, DUSP3, ECSIT, EEF1A1, EIF1AD, ELAVL4, EPRS1, ERBIN, EXD3, FA2H, FCER1G, FLG, GABRR2, GIGYF2, GTPBP1, HERC2, HK2, HMBS, HMG20B, HOXB3, HSPB9, HTR6, ICAM1, IFT54, IL9, INHBC, INHBE, ITLN1, ITPR3, JAM3, KIR2DL3, KPNA2, LILRB4, LIPE, LSAMP, LSM10, MAP1S, MAP2, MAPK13, MAPK6, MATK, MDH2, MGMT, MLLT10, MON1A, MRPL4, MTA1, MYH11, NAB2, NCOA2, NEK2, NGFR, NKIRAS2, NKTR, NMT1, NR5A1, NTAQ1, OAZ2, OPN1LW, PFN1, PHGDH, PIGU, PLAUR, PLEKHA4, PLXDC1, PMEPA1, POLDIP3, PPP3R1, PRPS2, PSMD11, PTAFR, PTCH1, PTHLH, PTPRN2, QRICH1, RAB33A, RAB33B, RAP1B, RBM17, RGS9BP, RICTOR, RINT1, RNF5, RPL12, RPL7, RPRD2, RPS6KA6, SALL1, SCEL, SEMA6A, SENP2, SIX3, SIX6, SMG1, SNRPB, SNUPN, SNW1, SPTAN1, TAOK1, TBPL1, TBXA2R, TFB1M, TFE3, TFR2, TGIF1, THNSL2, TNFRSF9, TNK1, TNNI3K, TNNT1, TOB2, TOPBP1, TUBA4A, UBE4B, USP28, VDAC1, WFDC2, XIRP1, YJU2B, YTHDC1, YY1AP1, ZFHX3, ZNF277, ZNF287, ZNF382
Column: 12859_2017_1969_MOESM2_ESM.xls-Sheet1-Unnamed_30
Caption: Table 3. The precision, recall and F-measure of CPL algorithm based on RGFSN are 0.3**2**  PredictedComplex.xls is the prediction results of CPL algorithm based on RGFSN. (XLS 622 kb)

Genes (147): ACAA2, ADAM23, ADISSP, AICDA, ALOX12, AP2A2, ARIH2, ASCL1, ATG4A, ATP5MK, ATRX, B9D1, BDP1, BIRC6, BSPRY, CACNB1, CACNG3, CARD18, CCND3, CCR7, CD34, CEL, CHORDC1, CHRNB2, CHRNE, CIDEA, CIRBP, CLEC5A, CLIC2, CMTM8, COIL, COL25A1, CXCL1, CXXC5, DCK, DDIT3, DDO, DEFA5, DHX29, DYNLRB1, ECSIT, ELAVL4, EMP3, ERMAP, FBN1, FBXO11, FZD9, GALT, GAPVD1, GRK7, HBZ, HOXB7, HSPB9, HSPBAP1, IFNA5, IL11RA, INHBC, JPT1, KCNB1, KCTD15, KIR3DL1, KRT14, KSR2, LIPC, LLPH, LPP, LRATD2, LRP1, MAGEE1, MAP4K3, MARK1, MATK, MDM4, MECP2, METTL1, MFAP1, MFAP4, MNT, MOGS, MPHOSPH6, MTAP, MYH10, MYO16, MYT1, NCOA3, NEK6, NFAM1, NGFR, NLN, NTSR2, NUMBL, PAM, PDE6G, PDE9A, PDZD2, PEG3, PHB2, PIM2, PKD2L1, PKIA, PLEKHA5, PRCP, PRDX6, PRKRIP1, PSMA2, PSMD11, PTPN4, RAB33B, RABGAP1, RAPGEF2, RCN2, RELT, RFC1, RINT1, RIPK1, RND3, RNF8, RPL23, RPL38, RRAS2, RRP8, SEC13, SERPINH1, SF3A1, SHANK1, SHCBP1, SLC8A2, SNRPA1, SNRPF, SOX13, SSR4, SSX3, TAL1, TEX10, TGIF1, THOC7, TIAL1, TMEM33, TROAP, TXNRD2, UBD, UBE2E3, ULBP1, XIRP1, ZFP2, ZMIZ2, ZNF334
Column: 12859_2017_1969_MOESM2_ESM.xls-Sheet1-Unnamed_31
Caption: Table 3. The precision, recall and F-measure of CPL algorithm based on RGFSN are 0.3**2**  PredictedComplex.xls is the prediction results of CPL algorithm based on RGFSN. (XLS 622 kb)

Genes (139): ACE2, ADAMTS1, ADD1, AHSP, AKAP9, ALDH7A1, ASCL3, ATP23, BCAR3, BIRC2, CA8, CACNA1A, CAPNS2, CD163, CDC27, CDH10, CEP152, CHEK1, CHGA, CLASP1, CSN1S1, CTDP1, DACH2, DCLRE1C, DDIT3, DRC9, DSCAM, DSCC1, DUSP1, DYNLT1, ERBB4, FANCD2, FTH1, GABRG1, GALT, GAPVD1, GATAD2B, GCC1, GJB2, GPATCH8, GRM4, GUCY1B1, HCFC1R1, HDAC7, HDHD2, HIVEP3, HLA-A, HMG20A, HNF4A, HSPA1B, INHBC, IPO5, JTB, JUN, KCNN4, KIAA1217, KPNA5, LAMP2, LGI1, LIPE, LRCH4, LSP1, MAPKAPK2, MAVS, MBD1, MECOM, MEX3D, MFAP1, MNT, MORN2, MSX1, MXD3, MXD4, NAV1, NDC80, NEK11, NME1, NRAP, NTAQ1, NUCB2, NUP88, PARP10, PARP11, PDE9A, PEBP1, PFKFB2, PKN1, PMPCA, POLD1, POLR1C, PPFIA1, PPM1G, PPP1CB, PRPS2, PTMS, RAB3B, RASGRF1, RBL1, RHBDL2, RIBC2, RINT1, RIT2, RPL7A, RPS11, RPS19, SDHAF2, SERPINH1, SFRP2, SHROOM3, SIAH1, SIRT3, SKI, SLC16A8, SMURF2, SORCS1, SREBF2, STYXL1, SYTL5, TAGLN, TBX19, TEAD4, TFG, TIAL1, TINAG, TMSB4Y, TNFAIP3, TNK1, TRAP1, TROAP, TRPC4, TTPAL, UBE2N, ULBP3, USP20, USP21, WAS, YJU2B, ZBTB17, ZFAND2B
Column: 12859_2017_1969_MOESM2_ESM.xls-Sheet1-Unnamed_32
Caption: Table 3. The precision, recall and F-measure of CPL algorithm based on RGFSN are 0.3**2**  PredictedComplex.xls is the prediction results of CPL algorithm based on RGFSN. (XLS 622 kb)

Genes (131): ACAP3, ADAM15, ADAMTS1, ANTXR1, ARIH1, ARL4D, ARRB2, ASCC2, ASCL1, ATP6V1F, BIRC5, BMP7, BST1, CALCOCO1, CCL15, CD163, CDC20, CDC27, CDC42EP3, CHN1, CHRND, CLIC5, CLIP2, COL5A2, CRHR2, CSNK1G3, DAPK1, DDIT4, DDO, DDX19B, DEFA5, DHRS1, DOK5, DOT1L, DR1, EIF5A2, ELMO1, ELOA, EPN2, ESM1, ESRRB, FABP1, FRYL, GNB3, GPR17, HMGB1, HSPA5, HSPB3, HSPB9, HSPD1, HUWE1, IFI27, KCNA10, KIAA1549, KLHL35, KPNA2, KREMEN1, LHX9, MAP4K4, MAP7D1, MCM3, MCRS1, MELK, MMP19, MPO, MT-CO2, MXD3, NCOA4, NEK3, NFAM1, NFE2L2, NFKBIB, NFU1, NLN, NOL11, NPTXR, NRK, NTRK3, NUP85, OAZ2, OPTN, OTUB1, PAAF1, PC, PDE6G, PDE9A, PDPN, PEBP1, PIN1, PLK4, PNMA1, POLDIP2, POLR3D, PPM1J, PRSS1, PTP4A2, RAB35, RALGAPA1, RASGRF1, RFX1, RGS18, RRAGB, SDC1, SF3A1, SH3GL2, SH3KBP1, SHCBP1, SHOX, SIRT2, SLC35E1, SMG1, SOX9, SPN, SRY, STBD1, STRADA, SYCP3, TAF9B, TASP1, TESC, TFAP2A, TNNT1, TPH1, TROAP, TRPC3, UBASH3A, UHRF2, XRN2, YIF1A, ZAP70, ZNF274
Column: 12859_2017_1969_MOESM2_ESM.xls-Sheet1-Unnamed_33
Caption: Table 3. The precision, recall and F-measure of CPL algorithm based on RGFSN are 0.3**2**  PredictedComplex.xls is the prediction results of CPL algorithm based on RGFSN. (XLS 622 kb)

Genes (130): ACAP3, ACHE, ALOX5, ARHGEF15, ARL4D, ARMC7, ASCL3, ATF1, AUP1, BAZ1A, BRWD1, CAMKV, CCL21, CD84, CDC27, CDC5L, CDH18, CLDN1, CLIP2, CNPY2, COL1A1, CPAMD8, CRTC2, CSN1S1, CTSE, CUX1, DDR1, DOT1L, EPS8L1, FADD, FBXO3, FBXO30, FBXO44, FCER1A, G3BP1, GABRR1, GCA, HLA-DOB, HSPA1B, HSPB8, HUNK, IFIT5, IL33, JUNB, KCNA10, KLF6, KRT14, LIPE, LRATD2, LYPLA1, MAFB, MAPK6, MAPK7, MCC, MDH1, MED15, MED17, MLC1, MMP10, MNT, MRE11, MS4A3, MYH14, NEIL1, NEK9, NFE2, NFE2L1, NFIA, NGFR, NME4, NOL12, NOTCH1, NUP214, OTUD5, PAPPA2, PCLO, PEBP1, PEG3, PFDN2, PI4K2A, PIAS3, PLEKHA1, PLK4, PLSCR3, POLD2, PPCDC, PROS1, PTPN11, PWP2, PYDC2, RASGRF1, RBM19, RGS10, RINT1, RNF8, RPGRIP1, RPL22, RPL31, RWDD1, SAFB, SALL1, SERP2, SKIC8, SLC25A36, SMARCA4, SORT1, SSR2, STAT2, SUDS3, TAMALIN, TBX19, TCAP, TEDC2, TFE3, THAP8, TIPARP, TLX3, TMEM8B, TNFRSF10A, TNNT1, TSPYL2, TXN, UBLCP1, UCHL3, UCN2, UHRF2, VAMP3, VSIG4, XIRP1, YIF1A
Column: 12859_2017_1969_MOESM2_ESM.xls-Sheet1-Unnamed_34
Caption: Table 3. The precision, recall and F-measure of CPL algorithm based on RGFSN are 0.3**2**  PredictedComplex.xls is the prediction results of CPL algorithm based on RGFSN. (XLS 622 kb)

Genes (123): ACMSD, ADAM17, AGR2, APIP, ARFIP2, ARL6, ATP2A2, BACE2, BAZ1B, BTG3, C11orf65, CACNA1A, CD14, CDK5R1, CHML, CHN1, CHRDL1, CSNK1G3, CWC22, DHX29, DHX58, DMBT1, DNASE1, DTX3L, DYRK2, ELOA, EVI5L, EYA1, FABP3, FAIM2, FANCD2, FASTKD5, FRYL, FUT7, GBA1, GPATCH8, GUCY2C, HDDC3, HNRNPU, HOXC10, HTR4, IPO7, IRF9, ITGB1, JAM3, JUNB, JUND, JUP, KLF3, KLHL17, LRCH4, MAPRE3, MATK, MAVS, MFAP5, MLLT10, MPO, MTMR2, MYH14, MYL1, N4BP2, NCK2, NCOA6, NOM1, NRK, NUDT10, PAIP2, PAPPA2, PITPNM3, PJA1, PLA2G2A, PLA2G7, PLIN1, PMEPA1, PMP22, PPM1A, PRKCQ, PSG5, PSMA6, PSMC3, PYDC2, RALGPS2, RBPMS, RIC8A, RIT1, RPA4, RPS6KA2, SASH3, SH2D2A, SH3GLB1, SHOX, SLC25A38, SLC30A9, SMARCA1, SMURF2, SORD, SRP54, STK38L, SUPT3H, TAF13, TBC1D25, TEK, THEM4, THUMPD3, TLL1, TNNT1, TOR1A, TPD52L2, TRHR, TRIM39, TSPAN15, TSSK4, UBA2, UBE2H, UBE2N, UBE2V1, UBR5, VAMP3, VSIR, WFDC2, ZNF239, ZNF334, ZNF484
Column: 12859_2017_1969_MOESM2_ESM.xls-Sheet1-Unnamed_35
Caption: Table 3. The precision, recall and F-measure of CPL algorithm based on RGFSN are 0.3**2**  PredictedComplex.xls is the prediction results of CPL algorithm based on RGFSN. (XLS 622 kb)

Genes (116): ABCC8, ACVR2A, ADPRS, AOC3, APBB2, ARPC4, ATAD5, BCL2L13, BGN, BMP6, BMP7, BTG3, C5AR1, C8A, CABIN1, CAVIN1, CCNB2, CCR8, CD5L, CDC37, CHMP1A, CLIP2, COL1A1, COMMD7, DPCD, DSCC1, ERBIN, ERC1, FABP3, FAIM2, FBL, FBXW11, FH, FOXG1, GADD45G, GALNT1, GALT, GGN, GOLGB1, H3C1, HDAC6, HMG20A, HNF4A, HOXA11, HOXA13, HSPB8, IFNAR2, IGSF9, KCNK1, KCNN4, KCTD13, KCTD15, LAMA2, LRPPRC, MDH1, MDH2, MFAP4, MFN2, MNT, MYBBP1A, MYH14, NEK6, NFAM1, NHLH1, NOP2, NRSN1, NTN3, NUTF2, PALB2, PDCD6IP, PI4K2A, PKD2, PKD2L1, PKIA, PLN, RAB8A, RABEPK, RAD54B, RAD9A, RASGRF1, RBM19, REG1A, RNF11, RNF7, RPA2, RPS10, RPS11, RRAS2, RUNDC3A, SALL1, SCAND1, SHCBP1, SHOX, SMC1A, SNF8, SOX4, SOX5, SPAG5, SRGAP1, SSRP1, STAT6, TCF12, TGFB1I1, TRA2B, TRIP12, TSPYL1, TUBA8, TUBB, UBA52, VPS35, VTI1A, YTHDC1, ZFAND3, ZFP64, ZNF239, ZNF622
Column: 12859_2017_1969_MOESM2_ESM.xls-Sheet1-Unnamed_36
Caption: Table 3. The precision, recall and F-measure of CPL algorithm based on RGFSN are 0.3**2**  PredictedComplex.xls is the prediction results of CPL algorithm based on RGFSN. (XLS 622 kb)

Genes (114): ADAM33, ANTXR2, AP2A1, ARL3, ARL4D, ASB6, ASXL2, BMPR1A, BPI, BRIX1, BSPRY, CARM1, CD36, CDH19, CELSR1, CHMP1B, CLEC5A, CLU, CNTF, DGKQ, DHX9, DUSP5, EMP3, EPS8, ERCC5, EYA4, GAP43, GBE1, GLUD2, GPSM3, GRAP2, GRK2, GRK6, HCFC1, HDAC9, HERPUD1, HOXA10, HUWE1, KALRN, KIF20A, KIR3DL2, KLHL12, KRT14, LAMP2, LITAF, LRCH3, MAGEE1, MAPK9, MAPKAPK2, MECR, MOGS, MTCH1, NBAS, NEDD4, NEK6, NEK7, NOTCH4, NPY2R, NR0B1, NRSN1, OSTF1, PCSK1N, PFDN5, PGM1, PHB2, PIN4, PLA2G5, PLCD4, PLEKHA1, PPFIBP2, PRICKLE1, PRIMA1, PRPF40B, PSMD11, PTHLH, RAB33B, RAB5A, RHPN2, RNF5, ROM1, RPS11, RWDD3, SARS2, SCARF1, SCN8A, SEC13, SELE, SERP2, SF3B1, SHMT2, SLC35E1, SREBF2, STK16, STK4, SUPT16H, TES, TFAP2C, TNFSF10, TPH1, TPPP, TRAF7, TRAT1, TREM2, TRHR, TRIT1, TUBGCP3, TXNRD1, UBN1, UNC13B, VSTM2L, WNK2, XCL2, ZNF521, ZPBP
Column: 12859_2017_1969_MOESM2_ESM.xls-Sheet1-Unnamed_37
Caption: Table 3. The precision, recall and F-measure of CPL algorithm based on RGFSN are 0.3**2**  PredictedComplex.xls is the prediction results of CPL algorithm based on RGFSN. (XLS 622 kb)

Genes (104): ACAP3, ACTN4, AGTRAP, AHRR, ASB8, ASXL2, ATP6V0A2, ATP7B, BDP1, BMP6, BRIX1, C6, CA4, CALM1, CAMKV, CC2D1A, CD84, CDH10, CHN1, CHORDC1, CHRNG, CSNK1G3, CTSC, DCK, DCLRE1A, DOK7, DUSP22, EIF2AK1, ENO2, EPB41L3, ERN1, EXOC1, FAIM2, FSHB, FZR1, GAPVD1, GLG1, HAUS2, HDAC9, HES5, HLA-DQA1, HMMR, HTR7, IFI35, KCTD15, KIF6, KPNA3, KRT15, LAPTM4A, LDLRAP1, LRCH4, MAPKAPK2, MRE11, MSLN, MST1R, NCDN, NDUFV3, NEK6, NF2, NKX2-1, NOTCH4, OXSR1, PFKFB2, PHAF1, PMF1, PPM1E, PPP1R9B, PRLR, PSG1, RAB5A, RELN, RIT1, RTKN, SEMA4D, SERPINB6, SLC27A5, SMURF2, SNRNP70, SPTAN1, SPTBN1, SRY, SYNJ2BP, TAF1, TCF21, TFF1, TGIF1, TMEM8B, TNC, TNFRSF10B, TOM1L2, TRIM39, UBE2D1, UBE2M, UBXN11, UCN3, UHRF2, UTP14A, WSB2, YEATS4, ZFAND2B, ZNF382, ZNF384, ZNHIT3, ZNHIT6
Column: 12859_2017_1969_MOESM2_ESM.xls-Sheet1-Unnamed_38
Caption: Table 3. The precision, recall and F-measure of CPL algorithm based on RGFSN are 0.3**2**  PredictedComplex.xls is the prediction results of CPL algorithm based on RGFSN. (XLS 622 kb)

Genes (97): ADAM15, ADAMTS1, ADH5, AKAP13, APEH, APIP, ATF3, CA8, CCK, CD79A, CDKN1C, CEBPA, CELA1, CELSR3, CEP43, CHCHD3, CHFR, CIP2A, COL8A1, CRTC1, CTDP1, DHDDS, DOHH, ECH1, EEF1D, EHD3, EIF2AK4, EIF2S1, EIF2S2, ENTPD6, EOLA1, ESRRB, ESRRG, GATAD2B, GPSM1, GRM6, HAND2, HBZ, HDAC7, HOXC13, HTATSF1, IGFBP2, IGFBP5, ITM2C, KCNK1, KLF2, KLF8, LAMB3, MAPK8IP3, MAPRE3, MBTPS1, MCM4, MCUB, MED7, MFAP5, MYO15A, MZF1, NDEL1, NFE2L1, NHLH1, NRL, OPRK1, PAEP, PAIP1, PAIP2B, PCSK1N, PDE4DIP, PDHX, PMEPA1, PMP22, POLG, PPM1A, PSMC2, RAB8A, RACGAP1, RETN, RIPK3, RIT1, RPS15A, SEMA4G, SHCBP1, SLC26A6, SLC35E1, SNX22, SORT1, SSPN, STK11, TGFBR3, TLX3, TRA2A, TRAT1, TREML1, VCAM1, VCP, YIPF5, ZBTB5, ZNF484
Column: 12859_2017_1969_MOESM2_ESM.xls-Sheet1-Unnamed_39
Caption: Table 3. The precision, recall and F-measure of CPL algorithm based on RGFSN are 0.3**2**  PredictedComplex.xls is the prediction results of CPL algorithm based on RGFSN. (XLS 622 kb)

Genes (91): AARS2, ACAP3, ANTXR1, CASP14, CCDC91, CCND3, CD28, CD79A, CDA, CHD9, CKMT2, CLCN5, DMWD, ELOA, EME1, ETV4, FASN, FCER1G, FHL2, FKBP10, FZD8, GAPDH, GBA1, GJB1, GOSR1, GTF2F1, GUCY2D, HDAC6, HDAC8, HK2, HLA-DQA1, HOXA9, HSPB2, HSPD1, IQUB, KAT2A, KCNA10, KLC3, MAGED2, MAP1S, MCC, MCTS1, MLLT10, MNT, MSH5, MT-CO2, MT1G, NASP, NEK6, NGFR, NLGN4X, NUMBL, PDILT, PIK3CB, POLE2, PPIH, PPRC1, RBP3, ROR2, SALL1, SERP1, SERPINB6, SF3B1, SFMBT1, SH3GL2, SMARCA1, SMARCA2, SMURF2, SNRNP40, SNW1, SOX4, STBD1, TAL1, THOC1, THUMPD3, TMSB4Y, TNFAIP8, TRIM17, TRPT1, TSSK4, UBA1, UBXN11, VSNL1, WIPI2, WIZ, YIPF3, YIPF4, YY1AP1, ZNF277, ZNF587, ZNF707
Column: 12859_2017_1969_MOESM2_ESM.xls-Sheet1-Unnamed_40
Caption: Table 3. The precision, recall and F-measure of CPL algorithm based on RGFSN are 0.3**2**  PredictedComplex.xls is the prediction results of CPL algorithm based on RGFSN. (XLS 622 kb)

Genes (90): ACAT2, ALDOB, AMY1A, ANGPTL1, AOC3, APBB1, ARL4C, ASNS, ATM, CA8, CARD18, CCL5, CD33, CDC25B, CEL, CHEK1, CRYZ, CTNNA3, CTSC, CUX2, DACH2, DENND2B, EPHA6, EXOC1, FBXW2, FHL5, FZD8, GATD3, GBE1, GCA, GFPT1, GHSR, GLRB, GPR143, HBP1, HEYL, HOMER1, HSPB2, IRX4, JUP, KCNE2, KLF5, KLRC1, KRT31, LIMS1, MAGEB4, MAPKAPK2, MFAP1, NEFM, NEK6, NGFR, PAEP, PARVA, PCNT, PCSK1N, PELP1, PF4, PGGT1B, PGK1, PLA2G2A, PTH2, PTHLH, RAB5A, RAD18, RASD1, RASD2, RB1CC1, RETN, RUNX3, SCN8A, SELE, SFI1, SHPRH, SKA1, SMURF2, SPSB1, SSR4, STXBP5, TAF4B, TAMALIN, TBX19, TREX2, TRIM39, TRIP12, TRPC4AP, TXN, UBE4A, UBLCP1, ZNF276, ZNHIT1
Column: 12859_2017_1969_MOESM2_ESM.xls-Sheet1-Unnamed_41
Caption: Table 3. The precision, recall and F-measure of CPL algorithm based on RGFSN are 0.3**2**  PredictedComplex.xls is the prediction results of CPL algorithm based on RGFSN. (XLS 622 kb)

Genes (82): ADD1, AGRP, ANKRD13B, AXIN1, BMAL2, BMPR1B, CAMK2D, CBR1, CD300LF, CDH10, CENPA, CEP192, CIDEB, CPNE7, CXCL1, DCLRE1C, DLX4, DYRK2, EFNB1, EIF2S1, ELAVL4, EN1, ERCC8, FKBPL, GBP1, GCA, GMIP, GUCY2D, HDAC7, HNRNPA3, IFFO1, IGSF5, IL22RA1, IL5RA, KIR2DL2, KLC2, KPNA2, LDOC1, LSAMP, MAGEB18, MAP4K4, MYPOP, NEK6, NFYA, NGFR, PBRM1, PEBP1, PRPF40A, PSMC5, PTPN4, RAB15, RNF7, RPS6KA4, SCIN, SCN1B, SFN, SHMT2, SLC25A11, SNW1, SORCS3, SPP1, ST7, STAU2, SUPT3H, TADA3, TESC, THAP8, TNR, TOB1, TRIOBP, TXNL4A, UBA2, UBOX5, VAMP8, VSIG4, YIPF3, YKT6, YWHAG, YY1AP1, ZNF423, ZNF484, ZNRD2
Column: 12859_2017_1969_MOESM2_ESM.xls-Sheet1-Unnamed_42
Caption: Table 3. The precision, recall and F-measure of CPL algorithm based on RGFSN are 0.3**2**  PredictedComplex.xls is the prediction results of CPL algorithm based on RGFSN. (XLS 622 kb)

Genes (75): AHSG, ASB4, BBS4, BMP4, C14orf119, CCND3, CENPA, CFB, CNMD, COMMD7, CSTB, CSTF1, DNAJA2, DYNLRB1, EFNB2, EMP3, EPHA6, FBXO3, FBXO44, FBXW11, GADD45B, GNAI1, GPR151, H2AC4, HERPUD1, HEXIM1, HLA-DOB, HTR7, IFIT5, KCTD5, KIF6, KIR2DL3, KIR3DL2, KPNA5, KRT7, MAP4, MEIS1, MRE11, MYBL1, PARD6A, PNMA1, POLR3C, PRKRIP1, PRPH2, PRPSAP2, RNF114, RNF14, SCAND1, SCARF1, SF3A1, SFN, SHCBP1, SMARCE1, SMS, SMURF2, SORT1, SPAG8, SPP1, SRGAP3, SSB, STK11, STRADA, TEAD1, TF, TLL1, TMEM139, TXNRD2, UHMK1, ULBP3, VSIR, WDR7, ZFAND3, ZIK1, ZNF417, ZNF423
Column: 12859_2017_1969_MOESM2_ESM.xls-Sheet1-Unnamed_43
Caption: Table 3. The precision, recall and F-measure of CPL algorithm based on RGFSN are 0.3**2**  PredictedComplex.xls is the prediction results of CPL algorithm based on RGFSN. (XLS 622 kb)

Genes (72): AKAP10, ANAPC7, ARNT, ATF1, ATP6V0A2, ATXN3, BACH1, CACNA1E, CDC42EP4, CDK5R1, COL5A3, CTLA4, CYP19A1, DDX4, DDX54, EEF1A1, EHMT2, EIF3G, EN1, ENO1, EPS8L2, FAM135B, FAT4, FH, GALNT5, GPR183, HERPUD1, HLA-A, HOMER2, IGFBP5, INPP4A, KARS1, KLF4, KLK1, LANCL1, LY6G6F, MAPK4, MTF1, MYH10, MYL12B, NCAPG2, NFATC1, NHLH2, NPHS1, NPM3, NRBF2, NUP153, NUP50, PABPC4, PHIP, PRF1, PYGO2, RGS6, RIT1, RNF11, RUNDC3A, RYR3, SIRT2, SMARCA2, SPTBN1, SREBF2, SRGAP1, SSNA1, STBD1, TAOK1, TMOD1, TMSB4Y, VAMP7, VGLL2, YTHDC1, ZBTB7B, ZNF277
Column: 12859_2017_1969_MOESM2_ESM.xls-Sheet1-Unnamed_44
Caption: Table 3. The precision, recall and F-measure of CPL algorithm based on RGFSN are 0.3**2**  PredictedComplex.xls is the prediction results of CPL algorithm based on RGFSN. (XLS 622 kb)

Genes (71): ABCB1, ARL6IP6, ASCL3, ATF3, AXIN2, CDC40, CHD9, CHRNG, CLCN5, CNR2, COG3, COPZ1, CSNK1G3, DDX54, DEFA5, DGKQ, DNAJC30, DPM3, DUSP12, DUSP6, EEF1A1, EMILIN2, EPHA3, EXOC1, FABP3, FCER1A, FGD1, FGFR3, GBP3, GHSR, GJB2, GLIPR2, GPS1, GRK2, IFFO1, IFNB1, IMMT, ING3, KCNE2, KIF22, MAP3K3, MFAP1, MORN2, MPO, NEK6, NEURL4, NOL12, NRGN, NTN3, PAPOLA, PIN1, PIP4K2C, PLAUR, PNMA1, POLR3D, PPY, RPS8, SAFB, SEMA4B, SMS, SNW1, SPOCK1, SSB, ST6GAL1, TIMP1, TRO, TSGA10, ULBP1, UPF3A, YME1L1, ZMYM2
Column: 12859_2017_1969_MOESM2_ESM.xls-Sheet1-Unnamed_45
Caption: Table 3. The precision, recall and F-measure of CPL algorithm based on RGFSN are 0.3**2**  PredictedComplex.xls is the prediction results of CPL algorithm based on RGFSN. (XLS 622 kb)

Genes (64): ABCD3, AGR2, ATP5MK, BRIX1, C1QTNF1, CACNA1D, CAND2, CD79A, CDH18, CDH6, CHEK1, CIDEA, CIP2A, CLEC5A, CLSPN, E2F3, EMCN, EPHA7, ERBB2, ERBIN, FBXL6, FBXO3, FBXW5, GALNT10, GLRB, HCST, HOXB1, KRT6A, LAMP1, LRSAM1, MAGEB4, MAP3K2, MAPRE3, MN1, MNAT1, MUC20, NEURL4, NGFR, NOSTRIN, NR1D1, NR4A1, NRSN2, PCNP, PEG3, POP4, PRND, RAB2A, RCAN1, RPS6KA6, SEMA6A, SESN2, SHCBP1, SMAD7, SMURF2, SSX4, SUPT3H, TM2D1, TP53BP2, UBA52, UFSP2, UMOD, UTP14A, WDTC1, WFDC2
Column: 12859_2017_1969_MOESM2_ESM.xls-Sheet1-Unnamed_46
Caption: Table 3. The precision, recall and F-measure of CPL algorithm based on RGFSN are 0.3**2**  PredictedComplex.xls is the prediction results of CPL algorithm based on RGFSN. (XLS 622 kb)

Genes (64): ABHD5, BCL2L2, CACNB4, CCDC14, CD79A, CDK5R1, CELSR3, COL4A6, DAG1, DEGS1, DHX15, DNMT3L, DRD4, ENTPD1, EVI5L, F3, FASTKD5, FBXL6, FBXO4, FGF5, FLAD1, FTH1, GAS2, GBE1, GIGYF2, GNGT1, GNMT, HDAC4, HOXB2, HPCA, IFNA8, IFT88, JUP, KLF4, LASP1, LZTS1, MAOA, MAP3K2, MPZ, MYL12A, NAGK, NOL11, OPCML, PHIP, PIP4K2C, PLEKHA5, PNMA1, POU3F4, PPFIA3, RHO, SIRT2, SMAD4, SMAD7, SNW1, SPACA9, SQSTM1, STAU1, TNNI3, TRIP11, UBL7, VAV3, WDCP, WDR25, WDR5
Column: 12859_2017_1969_MOESM2_ESM.xls-Sheet1-Unnamed_47
Caption: Table 3. The precision, recall and F-measure of CPL algorithm based on RGFSN are 0.3**2**  PredictedComplex.xls is the prediction results of CPL algorithm based on RGFSN. (XLS 622 kb)

Genes (60): ACP1, AGRP, AP3M1, ATXN3, ATXN7L3, CCL22, COMMD10, DDX5, DNAL4, DPYSL3, DUSP26, DUSP5, FCGRT, GCGR, GDI1, GNGT2, GPD2, GTF2F1, HEYL, HINFP, HK1, HOXB7, ING1, ITLN1, KIR2DS2, LGALS1, MAPK4, MAPK8IP2, MRPL44, MVK, MYOG, NEK6, NF2, NOL12, NR3C2, NRF1, NUPR1, OSBP, OTUB1, PFN2, PLEKHA1, PNO1, PRF1, PSMB5, PTGFR, RAB3B, RAB5B, RFXANK, RPL10A, RPS7, SCN5A, SSTR2, STX18, TAF1D, THOC1, TRIM62, TRIP6, UBASH3B, UBE2D1, UBXN6
Column: 12859_2017_1969_MOESM2_ESM.xls-Sheet1-Unnamed_48
Caption: Table 3. The precision, recall and F-measure of CPL algorithm based on RGFSN are 0.3**2**  PredictedComplex.xls is the prediction results of CPL algorithm based on RGFSN. (XLS 622 kb)

Genes (60): ALOX5AP, ARL2BP, ASF1A, CALCR, CD1E, CD36, COPZ1, CUBN, DDX19B, DGKQ, DUSP26, EPB42, EPDR1, FAT4, FCHSD2, FXYD3, FZD2, GIPC1, GMCL1, GPD1, HOXB6, HOXB7, IDH2, IRAK1BP1, KPNA4, KRT27, LIPT1, MAPK8IP3, MAPRE3, MDK, MN1, MPG, NXPH3, OSBPL3, OVGP1, PACS1, PDIA2, PIK3R5, PLEKHA8, PLK4, PPARD, RGS19, RNF2, ROPN1, RPS28, SF3A1, SLC40A1, SMC2, SMURF2, TAF7, TEAD3, TK1, TP63, TROAP, TTC17, TUBA8, UBA6, VPS35, YTHDC1, ZNF417
Column: 12859_2017_1969_MOESM2_ESM.xls-Sheet1-Unnamed_49
Caption: Table 3. The precision, recall and F-measure of CPL algorithm based on RGFSN are 0.3**2**  PredictedComplex.xls is the prediction results of CPL algorithm based on RGFSN. (XLS 622 kb)

Genes (59): APLP2, ARHGEF10L, ATXN2, BRIX1, C8orf48, CD5L, CDH12, CNR2, CWF19L1, DAXX, DEFB103A, DERL2, DNAJA1, DR1, EDEM2, EIF4ENIF1, ENSA, ETNK2, FABP3, FCAR, FERD3L, GGN, HGS, HMGB1, HSPB3, KCTD17, LMNB2, MAPK8IP1, MBTPS2, METAP2, MORN2, NR1I3, NXT1, OTUB1, PAPOLA, PDE6H, PIN1, PLA2G2A, PMEPA1, PRCC, PRSS2, PRSS23, PSMD14, RAB33A, RAC2, RFX6, RIT1, S100A11, SERPINA10, SLC8A2, SREBF2, SSR4, STIP1, TCEA1, TESC, TFEB, TPBG, TRPV2, TSNAX
Column: 12859_2017_1969_MOESM2_ESM.xls-Sheet1-Unnamed_50
Caption: Table 3. The precision, recall and F-measure of CPL algorithm based on RGFSN are 0.3**2**  PredictedComplex.xls is the prediction results of CPL algorithm based on RGFSN. (XLS 622 kb)

Genes (58): ABI3BP, ABRAXAS2, AGTRAP, AVPR1A, CAMK1D, CCDC92, CCNE1, CCNT1, CHKA, CLNK, CNKSR3, COMMD7, CPNE4, CXXC1, DNMT1, FBXO5, FLG, FOXE1, GNMT, HOXB6, HSPD1, IKZF4, IMMT, INPP5E, KCTD5, LCN2, LHX2, LIPE, MEX3D, MTOR, NEURL4, NFE2, NGLY1, NOSIP, PAIP1, PARP2, PBRM1, PLAG1, PLAGL1, PNO1, PPP1R12B, PRPF8, PTPRCAP, RAB10, RNF7, RPIA, SEMA6A, SLC5A7, SLC6A9, SORD, SPACA9, TJP2, TP53BP2, TRIM59, UBA5, YBX1, ZBTB45, ZC3H12A
Column: 12859_2017_1969_MOESM2_ESM.xls-Sheet1-Unnamed_51
Caption: Table 3. The precision, recall and F-measure of CPL algorithm based on RGFSN are 0.3**2**  PredictedComplex.xls is the prediction results of CPL algorithm based on RGFSN. (XLS 622 kb)

Paper: PMC5751769 (part 7 of 10)
